Paper: PMC12401411
Gene lists read by software from the paper's tables and supplementary files (Rummagene). Names were converted to human gene symbols, whatever the organism studied; row order is not kept.

Column: medi-104-e44163.nxml-Table_1-Targets
Genes (14): BCL2, ECE1, CASP3, DPP4, AR, CD40LG, DRD2, AKT1, CASP9, CDKN1A, APP, CCND1, CYP3A4, CCR1

Column: medi-104-e44163.nxml-Table_1-Targets_1
Genes (14): ERBB2, EGFR, HMOX1, FLT4, EDN1, GSTP1, HNF4A, F7, FOS, F10, ESR1, ESR2, IFNG, ICAM1

Column: medi-104-e44163.nxml-Table_1-Targets_2
Genes (14): KDR, IL10, MAPK8, MAPK14, IGF1R, IL2, MAPK1, IL6, IGFBP3, INSR, MDM2, MET, IL4, JUN

Column: medi-104-e44163.nxml-Table_1-Targets_3
Genes (14): PSEN2, P2RX7, MYC, MMP9, NCOA1, NFKBIA, NOS2, NOS3, PIK3CG, MMP2, PPARG, NR3C2, NR1H3, MMP1

Column: medi-104-e44163.nxml-Table_1-Targets_4
Genes (14): PTGS2, RELA, SELE, TNF, SCN5A, TBXA2R, SELL, VEGFA, STAT3, SELP, VCP, SRC, XDH, TP53

Column: medi-104-e44163.nxml-Table_2-Key_action_genes
Genes (7): IL6, TP53, BCL2, CASP3, AKT1, TNF, STAT3
